Paper: PMC11262184
Source: Rummagene, which extracts columns of genes from supplementary tables. Genes are given as human symbols even where the study used another organism, and not in the table's order.

Column: main.nxml-Table_1-Ensembl_gene_IDa
Genes (18): ACBD4, ACTRT3, ANXA8L1, C15orf62, CCNA2, CDC42, E2F7, EXOSC9, GPBP1L1, H2BC15, HEXIM1, ITIH4, LRRC41, MYOCD, OTOA, SLBP, TMEM69, UQCRH

Column: main.nxml-Table_1-Gene_name
Genes (19): ACBD4, ACTRT3, ANXA8L1, C15orf62, CCNA2, CDC42, E2F7, EXOSC9, GPBP1L1, H2BC15, HEXIM1, ITIH4, LRRC41, MYOCD, OTOA, SLBP, TMEM69, UQCRH, ZFHX3

Column: main.nxml-Table_2-Ensembl_gene_ID
Genes (46): A2M, ADD3, BET1L, CCNA2, CLPTM1L, DMWD, EEFSEC, EMSY, EXOSC9, FUT2, GDF7, H1-5, H2BC15, HABP4, HNF1B, IFT80, KCNN3, KPNA4, MAFF, MMP7, MYOCD, NAA16, NKX3-1, NUCKS1, OTX1, PBXIP1, PHF19, PMVK, PSMD5, RAB29, RCAN3, RUVBL1, SIDT1, SIX5, SLC35D2, SLC45A3, SMC4, SUDS3, TERT, TRAF1, TRIM27, TRIM59, ZBTB38, ZKSCAN3, ZNF367, ZNF704

Column: main.nxml-Table_2-Gene_name
Genes (43): A2M, ADD3, BET1L, CLPTM1L, DMWD, EEFSEC, EMSY, FUT2, GDF7, H1-5, HABP4, HNF1B, IFT80, KCNN3, KPNA4, MAFF, MMP7, MYOCD, NAA16, NKX3-1, NUCKS1, OTX1, PBXIP1, PHF19, PMVK, PSMD5, RAB29, RCAN3, RUVBL1, SIDT1, SIX5, SLC35D2, SLC45A3, SMC4, SUDS3, TERT, TRAF1, TRIM27, TRIM59, ZBTB38, ZKSCAN3, ZNF367, ZNF704

Column: mmc1.xlsx-Table_S5-Unnamed_1
Genes (14): A2M, AARSD1, AP1S3, BTAF1, FRS2, IGSF6, MAF1, METTL9, PMVK, RPS6KB1, S100A1, S100A13, TMC4, XRCC2

Column: mmc1.xlsx-Table_S6-Unnamed_1
Genes (16): ADD3, ARL4D, BMAL1, DCTN2, EIF6, EXT1, HMCES, MMP24OS, MMP7, NHLRC1, OTOA, PIK3C2B, PLCL1, PSMC3, SCN3B, ZNF132

Column: mmc1.xlsx-Table_S9-Table_S9_Signal_level_colocalization_results_for_statistically_significant_genes_from_the_cross-tissue_TWAS; mmc1.xlsx-Table_S9-Unnamed_2
Genes (47): A2M, ADD3, BET1L, CCNA2, CLPTM1L, DMWD, EEFSEC, EMSY, EXOSC9, FUT2, GDF7, H1-5, H2BC15, HABP4, HNF1B, IFT80, KCNN3, KPNA4, MAFF, MMP7, MTRF1, MYOCD, NAA16, NKX3-1, NUCKS1, OTX1, PBXIP1, PHF19, PMVK, PSMD5, RAB29, RCAN3, RUVBL1, SIDT1, SIX5, SLC35D2, SLC45A3, SMC4, SUDS3, TERT, TRAF1, TRIM27, TRIM59, ZBTB38, ZKSCAN3, ZNF367, ZNF704
